Gene lists read by software from the paper's tables and supplementary files (Rummagene). Names were converted to human gene symbols, whatever the organism studied; row order is not kept.

Genes (392): MT1F, CTSE, SRCAP, SH3YL1, CFLAR, CDC42EP5, TPD52, SORL1, TM4SF1, COX5B, TSPAN8, PHACTR3, LMO7, TNFAIP2, LPCAT4, ITGB8, MAP3K13, APLP2, CD46, AGR3, DDR1, ZNF655, LSR, ABCC3, C6orf132, NAPRT, ONECUT2, HSD17B2, KRTCAP3, TM4SF4, TMEM63A, CYP3A5, LDLR, TCN1, GPX2, SYNGR2, OCIAD2, SMIM24, MMP7, SEZ6L2, ITGA6, ADAM28, GCHFR, VPS37B, EPS8L1, CCND1, GALNT3, CDKN1C, CSTB, TGM2, MSLN, ECE1, NUDT14, SDC4, MUC1, MT-ATP6, CP, LYZ, BCL2L15, TMEM92, COXFA4L3, H2AC6, GTF2I, ANXA3, ERBB3, VNN1, KRT19, COX7C, ATP1A1, S100A10, METTL27, SFN, CHPT1, CD74, TNFRSF14, OCLN, REG4, ADAM15, TMEM37, BIK, CLDN1, EFNA1, SCCPDH, BICDL2, IGF2BP2, LAMA3, TACSTD2, SNCG, CLDN7, CST6, C19orf33, IFT172, TJP3, SPINK1, ITGA2, KRT15, NET1, BRI3, HES1, PERP, CISD3, KLK10, PTPRF, VWA1, CRIP1, ABHD11, KLK6, FBXO2, DMKN, H2BC12, CLINT1, CDK2AP2, PLXNB2, PPP1R16A, PXN, PRXL2B, ACTN4, CXCL6, CDC42BPB, CRACR2B, ELOB, SLC25A37, VNN2, COX20, AP1S1, CRYZ, CDA, TFCP2L1, TFF2, SPINT2, ABHD2, VAMP8, PRSS8, USH1C, MET, ANKRD36C, TP53I3, HLA-DRB5, MPZL2, DEFB1, TSPAN1, S100P, RHEX, TNNT1, MAP4K4, CAMK2N1, PLAAT3, RASSF7, PKM, PPL, VASP, EFNA5, MT-ND4, CYSTM1, CLIC3, MT-CO3, BIRC7, BAIAP2L1, CRIP2, CEACAM6, ENSA, INAVA, TMEM134, LLGL2, EFNB1, PSCA, ERRFI1, TSR3, NHSL3, UNC93B1, ID1, PPDPF, TMPRSS2, PIGR, WFDC2, LAD1, DSP, ATP1B1, MT-ND1, CD47, MARCKSL1, PGGHG, CD82, DUOXA2, CXADR, SPINT1, H1-2, LAMC2, SAA1, MUCL3, FXYD3, ACSL5, SACK1H, JUP, TMPRSS4, CXXC5, NOL3, IRF6, MGLL, MMP1, TXNDC17, EPHA2, AZGP1, DUSP6, S100A14, PPP1R14B, SVIP, IER3, HDGF, LCN2, ANXA10, ZNF117, CHMP4C, ARPC1A, COA1, EFHD2, KCNK1, MT-CO2, SCAMP2, PRR15L, DOCK5, LYPLA2, S100A6, TSPO, DSG2, MGST2, H2BC5, GCNT3, BCAP31, TMBIM1, ITGB6, CAPG, F11R, LGALS9, RBM47, DUSP23, RAB11FIP1, EPCAM, MAL2, PROM1, EPS8L2, SHROOM3, AFDN, PHLDA2, C12orf75, MT-ND2, TINAGL1, BCL2L1, TFF3, SLPI, RNASET2, NT5C, AKR1C3, CXCL17, KRT17, POGZ, IGFBP2, CDC42SE2, AGRN, MUC5B, TSPAN3, CAPN8, TAGLN2, SDCBP2, MCRIP2, GATM, CLDN18, CHMP4B, CDHR5, AGR2, BAIAP2, LGALS4, MLPH, SERPINA1, SLC44A4, ANPEP, ERBB2, CDC50B, CSNK1E, SERINC2, KCNN4, TMEM141, PARD6B, PMEPA1, CAPNS1, ITGB4, COL9A3, BIRC3, EZR, SEC11C, ADAM9, TMC4, ZC3H12A, VSIG2, AQP5, SLC12A9, TSPAN12, HOOK2, LDAF1, TSPAN15, MALL, SMIM22, TOM1L1, SCNN1A, ARHGAP5, LAMB3, PLEK2, ST14, CD151, PGC, AHNAK2, S100A11, SLC2A1, SLC40A1, PLLP, HMGA1, SYT8, CDH1, NDUFA3, PRDX5, TJP2, GOLM1, NHERF1, ITGA3, HTATIP2, NIBAN2, SLC2A11, CTNND1, GALE, PHGR1, PMVK, ITPR3, CDKN2A, ITPRID2, EHF, TMC5, KRT18, NQO1, PKP3, UBALD2, ZG16B, MACROD2, CLDN3, HEBP2, MT-CO1, CAPS, TESC, RIOK3, RRAS, PRSS3, SORBS2, SOX9, KLF5, RAB25, TSTD1, PCBD1, PRSS22, PDZK1IP1, DUOX2, DENND3, PLAC8, TFF1, GPRC5A, YWHAZ, GPR160, CLDN4, STARD10, OLFM4, RNF128, KRT7, MYH14, SFTA2, ARRDC1, PON2, TNNI2, ERO1A, CLDN10, THUMPD1, LIPH, TSPAN31, GABRP, ANXA4, MIA, ARL4A, KRT8, PLPP2, MUC13, ELF3, CITED4, TRIM54, ARHGEF12, SERPINA12
Column: 41467_2022_34081_MOESM5_ESM.xlsx-Top_DE_genes_per_cluster-Cluster_6
Caption: passed QC (see Methods) revealed 7 distinct CAF subtypes (Fig. 1i, j, Supplementary Data **2**)  Supplementary Data 2

Genes (1466): TAGLN, ADAMTSL2, CEBPD, SFPQ, CD83, PPP1R15A, TPBG, CAVIN2, MGST1, CPED1, GALNT1, MT1A, TCN2, NR4A2, SMOC2, NUP50, SLC39A13, HIPK3, PTTG1IP, SERPINH1, CTNNAL1, JUN, HSPB8, ADAMTS4, RBBP6, MATN3, LAMTOR1, AHCYL1, TLNRD1, CDC42EP2, PPIL4, FOS, DNAJB9, ARHGAP1, HYCC1, FCGRT, CLIC1, EIF4A1, TRIP10, MORF4L1, EFEMP1, THBS1, FAM162B, ALDH1A1, NDUFC2, TNFSF13B, NAMPT, NR2F2, LAMC1, THAP2, TAF1D, UROS, GSTM3, DENND5A, KPNA6, LRRFIP1, SVEP1, ISYNA1, ACLY, SOD2, CAP1, PRRX1, HSPA6, AGT, MFSD2A, ARPC2, KLF6, THBS2, GPX3, WNT5A, TES, MDK, APOE, MSRB3, ARID5B, PCSK1N, RNF145, HLA-DRB1, SUN1, LOXL2, H6PD, MLF1, RCN3, ANGPTL1, SEMA6A, FYN, EIF4G2, HNRNPA3, DDX3X, DEPP1, TFPI, DAPK3, CXCL1, ANKRD10, TNFSF10, ODC1, STX4, WDR43, RRP1, CYBA, VEGFD, CMIP, ZNF281, CYBRD1, PROS1, EIF3B, CREB3L1, TRAF4, YWHAG, TSHZ2, FOSL2, COPS9, CALU, COTL1, KDELR1, NFKB1, ABCA9, NNMT, ALDOA, IFNGR1, SULF2, NOP56, CBLN4, CHST11, FNIP2, LGALS3BP, PPA1, TLN1, SPECC1, ANKRD28, HLA-DPB1, RPL28, CHCHD10, TOB1, ZFC3H1, ITIH5, CTSF, C16orf89, KCNMB1, PTP4A3, SCN7A, IER2, G0S2, SAMD4B, SEMA4A, COX7A1, TFG, SLC27A3, CPB1, IL6, EGFL6, STX12, NGF, CTSB, GNPTAB, FAM3C, TNFRSF12A, TGFBR2, CSNK1D, SMIM14, C1QTNF3, GPSM2, MAN1C1, CTSK, GTF3C6, CMTM3, F3, VCAM1, PER1, NAGK, AGTR1, C2, ATP6V0D1, ZFP36, UBE2E2, COX7A2L, CALB2, SPRY2, FHL1, TNNT3, SLC25A6, SH3BP5, CARD16, NDRG1, PPIA, PRSS23, ANPEP, LIMA1, ZC3HAV1, FAP, SLC7A5, HCFC1R1, RALGDS, TUBA1C, PDCD4, C1orf56, STRN3, RBMS1, GULP1, CTSC, TPM2, CAVIN1, PGAM1, PXDC1, SLC25A33, PDGFRL, CMTM7, PLA2G5, C12orf57, PTGDS, HSPG2, ADAMTS16, CXCL2, BICC1, GSTA1, MRPL51, YWHAZ, RELB, REL, EIF1B, EIF1AX, BNIP3L, MX2, CCDC74A, ARL4D, RGS10, LAPTM5, ZYX, U2AF2, CFI, DAD1, CDK17, CSF1, C1S, DHRS3, HSPA5, YIPF5, PIP5K1C, PLIN3, CXCR4, NOP58, DUSP2, ATP2A2, ADAM12, MYDGF, IGFBP4, CD47, SPATA2L, ERRFI1, TXNIP, DYRK3, SAT1, GNAI1, SEC61B, CD44, EIF5AL1, PIGT, ADAM9, FOXF2, CCDC71L, BGN, GCLM, COL5A1, PLA2G2A, WNT11, KCNJ8, BIN1, CXCL3, TSPAN8, DPYSL2, SSR3, B4GALT1, RARRES2, TNXB, SASH1, FGF2, CHMP1B, EIF3E, BCL2A1, TRMT10C, MT-CYB, GBP2, SLC2A3, RPL27A, HSPB1, PLPP3, PSMC3, GABARAP, BTG2, NDUFA12, PTCH1, LSM1, IRF2BP2, BZW2, GGT5, PRELID1, PPP2CA, SLIT3, RIOK1, CUTA, TUBB6, CYCS, TBX3, PLN, CTSH, ACTR2, CCN1, MCL1, LRP1, FILIP1, GPX7, HSD11B1, XPNPEP2, PTGS1, COQ10B, SFRP2, PPFIBP1, TOR1AIP2, OAF, FBLIM1, TSPYL1, CPXM1, MT1G, SERPINF1, NFKBIA, H4C3, NET1, ARPC3, EPDR1, TFRC, UQCRQ, TMEM167A, MARCKS, KDELR3, CCDC80, CCT2, ETF1, HNRNPF, NCALD, HEG1, HTRA1, YWHAH, MIF, CPE, XBP1, DCAF13, CYB5D1, ATP13A3, APOD, KPNA2, RFX2, PRAF2, TMED5, FRZB, ARF1, DCUN1D3, IL11RA, ZNHIT1, SRSF5, TRA2B, METTL9, VASN, SLC25A44, ISLR, ENG, SOD3, RBM3, EDIL3, ADAMTSL4, CEBPB, ANGPTL4, RPIA, TPPP3, MRC2, AHI1, DKK3, TPST2, ELL2, CFB, PRKAR1A, SLC38A5, HEXIM1, B2M, C1QTNF6, SPARCL1, ATP5F1E, MT-ND3, NINJ2, HMGB2, CD14, GMFG, P4HB, MCUB, FLNA, PLAUR, GAS7, STK17B, CMTM8, FNDC4, AKR1C1, CREB5, NT5E, DDX21, PTGIR, DUSP6, EMP1, AOPEP, ATOX1, NIP7, TXNDC17, VASP, G3BP1, HSPA9, TAGLN2, PTMA, BTG3, ATP6V1D, RTN4, PSME4, CSRNP1, ITGA1, PCOLCE, RARRES1, RGS3, HAS1, IRF1, C1QTNF4, APOC1, PHGDH, SOCS3, VEGFA, PER2, DDX5, NFIB, PPP1R15B, TGFB1I1, RPLP1, NAA15, ARPC5, HMGN3, ABL2, GPNMB, MT-CO1, GYPC, C3, ARHGDIB, SYNCRIP, SELENBP1, SNAI1, EHD2, YIF1A, THY1, ANGPT2, GPX8, RIN2, OTUD4, HOXB2, HAND2, RAMP2, BAX, DUSP1, TRIO, LIF, ID3, GOLIM4, GPRC5A, RPL5, MYO1B, CD70, PDE4D, CAB39L, DSG2, GRP, CNN2, TUBB2B, BANF1, ANTXR1, DAP, STARD7, ARL6IP5, ANKRD35, BMP1, LPP, MYH11, COL4A1, ATP6V0A1, AIF1, SOD1, RPS27A, HLA-DPA1, CHN1, SPRY1, RPL26L1, SPOCK1, HIF1A, ST3GAL5, SLIT2, PSMC4, TGIF1, RNASE4, PPP1R11, TP53I3, RBMX, LAMP5, GTPBP4, EPHA3, CALM2, MICOS10, IGLL5, RAMP1, SNRPC, LHFPL6, THBS3, TCF4, GNG11, UACA, CUL3, DDX27, SGCE, MAP3K8, MIDEAS, AGO2, CSRP1, NDRG2, HNRNPUL1, COL4A2, GPC3, PCNP, COLEC12, RSL24D1, SLC29A1, DCLK1, C1orf122, TUBA1B, ADAM17, HLA-DQA1, DIMT1, JUND, CD99, PGM3, TNFAIP2, LITAF, HSD3B7, ZFP36L1, EPB41L3, CHL1, SOX6, COL12A1, ADAMTS15, SLC20A1, PPP1R14A, MT1E, PABPC4, LAMB2, CISD1, ITGB5, EHD1, CDH6, MARCKSL1, CLEC3B, COX5A, FLRT2, NAP1L5, PPDPF, PENK, DPP4, APBB1IP, TMEM258, SGCA, MFAP2, MAP2K3, PID1, PGK1, BAZ1A, ARL5B, SYF2, RGS16, EPSTI1, ZNF331, PLK3, PNRC2, FAS, BAG3, TNFAIP8, PERP, UBC, OSBPL8, CD9, TNFAIP3, EAF1, GJB2, LAYN, ENPEP, TUBA4A, WFDC1, ZBTB20, BIRC3, SPTAN1, CRISPLD2, UAP1, PAPPA, NXF1, SVIP, YWHAB, CD34, MYLIP, SERTAD1, GNPNAT1, AHNAK, ECRG4, ENTPD1, SLFN11, PTP4A1, SERF2, HSPA1B, INSIG1, OMD, HNRNPA0, PTK7, EPHX1, CLDN11, TMED2, BOLA3, LYZ, COX6A1, HERC4, FSCN1, ADAMTS1, LGALS1, NUCKS1, PEBP1, CXCL14, ACTR3, SELENOM, PLAU, HMGCR, FSTL3, RUNX2, PPP3CA, SERPINI1, NFKBIZ, IL33, CHD2, ZFAND5, TNFRSF1A, PKM, H2AJ, SGK1, CTNNB1, LOXL1, ACTG2, SMG1, TMEM230, KIF1B, JCHAIN, GJA1, FERMT2, DYNLT1, PLPP4, ANK2, CST1, GALNT2, POLR2J, RCAN1, S1PR2, STOM, IDI1, AKR7A2, CD302, COMMD7, NFATC2, BDKRB1, SPHK1, TACC1, BDKRB2, FOXS1, VGLL4, MMP11, CD68, TMED9, SPTSSA, HLA-DMA, PLSCR1, KLHL21, RAB31, PPTC7, CCN4, CIRBP, ATP1B3, COL1A1, UBB, ITGB1, DCBLD1, MT-ND1, EIF4E, SFT2D1, SPART, SOX4, S100A4, MXRA8, TMEM176B, PNRC1, ARL4C, GREM1, SRSF2, PARVA, ADAMTSL3, IER3, PAG1, SELENOP, OSR1, INAFM1, CRIP1, MZT2A, EGLN1, GLUL, PCOLCE2, COL6A1, LRRC32, MMP7, NFIL3, COL1A2, RPS27L, LRRC17, KLF16, ALDH1A3, ITM2B, CBX1, S100A10, ADAM15, TUBB, TNFAIP6, PTHLH, CXCL8, PTPRS, MYLK, HOPX, RHOB, LRRC59, CDKN1A, LMO4, NIFK, TRABD, NFIA, PI16, MORC4, DPYSL3, ISG15, BDH2, EIF3J, PRICKLE2, LAMA2, HAS2, AOX1, KTN1, SLC16A1, AXL, TGFBI, UBE2E1, WNT2, RHOC, PALM, CD52, DPT, LRRC41, EGR1, EMP3, SSU72, MAPKAPK2, SCT, FAM114A1, SLC39A14, RANBP2, NUP58, ZNF593, STK40, CTHRC1, SRGN, IGSF10, TGM2, GUCY1A1, MEF2C, RNF180, ARSI, PRELP, BZW1, PFDN2, ATP5MC2, ACSL4, FIS1, ENO1, DIRAS3, TRA2A, FIBIN, C1QB, SF1, PRNP, LARP6, FLNC, CFL1, ADAM33, B4GALT3, GDF15, HSPA1A, MEST, HEY1, PGAP1, DHX15, CASP3, MAGED2, SERPINE2, ANXA1, MXRA5, EFHD2, C5orf46, CAV1, SLC43A3, VAMP2, PDGFRB, SRGAP1, FKBP10, CDC42SE1, RSPO3, CHD9, OSTC, STMN1, CNN1, WTAP, SIRT1, UBE2G2, MAFF, EMILIN2, APP, TFPI2, HBEGF, AP2M1, RAB21, LEPR, PTGS2, ITM2A, GADD45G, SAMD4A, IGFBP7, CCDC102B, PSAP, RBM39, NFE2L2, RGS2, FBLN1, CCL2, SLC43A2, SRRT, SAR1A, MMP19, SELENOK, APCDD1, LSAMP, ASS1, PIM3, FBXO32, PDK4, HMOX1, PLPP1, DIO2, CPQ, RAI14, JMJD1C, TPI1, FHL5, TRAPPC1, ABHD14A, AEBP1, NRP1, LTBP3, EIF4EBP1, SNX7, IL6ST, LTBP4, MT1X, MTRFR, GPCPD1, DLL1, FXYD5, OSMR, KIAA0040, IFI27, C1QTNF7, GADD45B, SCARA5, PPIB, IFT25, ACTN4, HLA-DQB1, CD55, AP2S1, CALM1, HLA-C, P4HA2, FAM180A, PLOD1, SRM, HNRNPH1, TUBA1A, HSPB6, PLEKHA4, MINDY2, ADM, CYGB, ITGAV, A2M, IGFBP6, IGF2, NAF1, FKBP11, ADD3, DOK5, CD58, DUSP5, CKS1B, P3H4, CYP1B1, GEM, MYL12A, PDPN, ITPKC, KRT18, UGCG, JUNB, ANXA6, SAP18, RASD1, GLUD1, GUK1, IGF1, MYADM, TCEAL4, ACKR3, NTRK2, SLC1A5, UBL5, STMN2, FBLN2, NOLC1, WSB1, SERPING1, CSRP2, LMCD1, RPL27, RPL6, MYL9, SDC1, SFRP1, ADIRF, MIDN, PRR16, RNF122, H2AZ1, S100A13, CADM3, DUSP10, CD81, KLF2, DCN, LRRN4CL, KLF9, CALR, PCSK5, PLAC9, FST, BYSL, EBF2, CTSL, FOSL1, S100A11, NDFIP2, CERCAM, CCNL1, VIM, C17orf58, ARL6IP1, ARPC5L, MT2A, IL1R1, EDNRB, HOMER1, ICAM1, RABAC1, SRPX2, ITGA5, RPAIN, FXYD1, ANXA5, LMNA, TMEM88, HLA-DRA, WNT9A, TNC, COL11A1, VCAN, RPF2, MAP3K7CL, GNL3, IGFBP3, S100A6, LPAR6, PDE1A, S100A8, NAA50, SLC16A3, RSRP1, SSC5D, CH25H, TPM1, PDLIM7, RGCC, TADA3, EFEMP2, VSIR, STAT3, SMARCB1, CHPF, AKIRIN1, TMT1A, TMEM123, CD276, ADAMTS5, ZNF385A, C1R, CBX6, TOM1, NPR1, HLA-B, MFAP5, FOXO3, PPP1R1B, AMOTL2, MYL12B, TOB2, CCN2, MLLT11, MT-ATP6, TIMP3, SYTL2, CDC42EP1, ATP2B1, SEC61G, MAPK1IP1L, SUGCT, FSTL1, ATG101, MT-ND2, ABI3BP, SRPX, ANO1, LGMN, SERPINE1, SPCS3, NOP16, LENG8, ZSWIM6, NBL1, TRMT6, ZBTB21, CLIP1, MMP23B, RTRAF, INHBA, SLC4A7, BST2, CD74, FAM133B, CAPZA1, PHLDB1, VPS25, TYMP, COPE, LDHA, NR4A3, MMP14, KIAA1217, PIM1, JPT1, ISCU, SPON2, C19orf53, TIPARP, MPZL1, COL14A1, SELENOS, LTBP1, SDC2, MOXD1, HMGN2, CHI3L1, SPTBN1, SELENOW, ZNF703, POLR2G, ANXA11, CDH11, ACTN1, SREBF1, GABARAPL1, FBN1, CD151, C6orf62, SULF1, MT1M, CALD1, COLEC11, TYROBP, METRNL, PCDH7, GSTT1, MFGE8, LHFPL2, RALA, ITM2C, PDLIM2, CKLF, DNAJA1, RGS5, CST3, CST11, ATF3, LAMTOR2, ANAPC11, RRAS2, ZBED1, TMEM100, ACTB, RNF139, PHLDA3, ETV3, TCEAL3, TOP1, ZC3H12A, FKBP1A, PNO1, CHRDL1, LBH, APLP2, ZFP36L2, HEYL, HNRNPU, HLA-E, ALDH1B1, TM4SF1, CAPZB, PHLDB2, TMEM158, ABCA8, PTX3, AKR1C3, MFAP4, UQCRB, NFATC1, CCL4, SOAT1, STEAP1, CAPG, NOP53, CILP2, FOXP1, NTM, NEDD8, RNF181, SH3BGRL3, NR4A1, ARHGDIA, CRY1, NR2F1, NDUFS5, RBMS3, TSC22D1, ASB1, CDC42EP3, MYO6, TAX1BP3, CRABP2, ARF4, PGF, EGR3, SSR2, POLR1C, BRK1, EIF4A2, MT-ND4, SPARC, PLAGL1, PYCR1, UTP4, HSD17B11, POMP, H2BC12, VGLL3, DYNLRB1, PLTP, TSC22D2, TMEM176A, LSP1, MBNL2, NHSL1, MEDAG, FEM1C, HEXA, PDGFD, ASPN, MT-CO2, OST4, FXYD6, PDGFRA, NREP, ARF6, CAVIN3, LMO7, NOTCH3, CILP, C11orf96, HNRNPAB, GPBAR1, MRGPRF, TXN, ELN, TRIB1, ANXA2, ADAM19, MYC, USP15, IQGAP2, GFPT2, ADH1B, ILK, ERF, COL5A2, MMP2, CCL3, PPIF, TPST1, TMEM204, SLC44A1, FGL2, PMPCA, PODN, COXFA4, SOCS2, BOC, GSPT1, DSTN, SCARA3, PHPT1, PALLD, PPRC1, CLU, EBF1, MT-CO3, YWHAE, MT-ND5, LAPTM4A, AKAP12, KDM6B, DUSP14, POSTN, LDLR, WEE1, ANKH, CFH, FAM20A, COL6A2, MYL6, TNFRSF10B, COL16A1, SRSF6, ABLIM1, UGP2, FBLN5, RBP4, ENAH, DAB2, BTG1, GSN, MYH9, FGF7, CD248, ATXN7, CDV3, RGS1, CFD, FMO2, MEGF6, RAN, STEAP2, CST2, FIBP, IFI6, LST1, SNCG, EIF4A3, C12orf75, TGFBR3, TUBB4B, ADAMTS6, GLIS3, FN1, TSLP, MRPS6, TPD52L2, UGDH, NOVA1, PMAIP1, ATP1A1, HMGA1, RERG, GAPDH, S100A16, NOP10, COL8A1, SRRM2, TMEM9B, CREM, HMGB1, SLC19A2, AKR1C2, NABP1, NUCLEOLIN, COL10A1, RDH10, KPNB1, HSD17B6, IL6R, PTMS, DBN1, FOSB, KLF4, NICOL1, IGFL2, PDLIM5, ESYT2, P4HA1, C7, PNPLA8, RUNX1T1, FTH1, USP36, PANX1, EPS8, OLFML3, FAM13C, FABP5, NEGR1, EEF1D, SIK1, RBP1, ACTA2, PFN1, PDLIM4, ACADVL, CDKN2C, CRIP2, CPVL, FGFR1, NUTF2, PTGES, CELF2, COA8, NGFR, TMSB10, GPX4, THBS4, MGP, IPO7, BRI3, ABL1, TMEM45A, PAK1IP1, PKIG, EIF1, FCN1, PLXDC1, EIF5A, SPSB1, CBLB, AHR, TFPT, VSNL1, KDELR2, USP2, ECM2, SCPEP1, PPIC, OGN, NDUFA11, ARC, NXT1, PRDX6, CHD1, PTGIS, ZDHHC9, CSNK1A1, PHLDA1, WDR1, TFE3, RNF149, RAP1B, RAB32, HES1, GAS6, COPZ1, NUP153, MAT2A, F2R, SEMA3C, SH3GLB1, ADCY3, PAMR1, SAMHD1, TPM4, BAIAP2, ABCC9, CXCL12, PDLIM3, GSTO1, PRRG3, IL32, THOC7, ELOB, METAP2, EFNA5, TPM3, F10, TENT5A, PROCR, TAF13, SH3BGRL, SDC4, AMD1, IFITM1, CDON, EIF3A, EIF4E2, PDGFC, GSTP1, CD82, RHOA, TUBB2A, TIMP1, SDCBP, ARLN, MAGED1, SMCO4, DDIT3, RPL22L1, PRXL2A, EGFR, CENPW, BRD2, WT1, VKORC1, ACTG1, DLC1, KCNS3, ELOVL5, YBX3, S100A9, CCN5, CLCF1
Column: 41467_2022_34081_MOESM6_ESM.xlsx-Gene_list_per_cluster-Unnamed_0
Caption: CLU and ACTA2 were differentially expressed in distinct clusters (Supplementary Figure 1o–p, Supplementary Data **3**)  Supplementary Data 3

Genes (1464): EDNRB, JUN, ARHGAP1, AXL, FBLN5, TUBA1A, EIF3A, SPRY2, PRR16, HSD17B11, HOPX, UBL5, PDLIM3, MEF2C, NFKBIZ, TMEM167A, COMMD7, CXCL14, TCEAL3, PER2, KDELR3, TLN1, PXDC1, RAMP1, FGFR1, BTG3, MYO1B, ANXA1, TPBG, H2BC12, PTHLH, CTSB, NABP1, LAPTM5, ADAM19, FSCN1, GSTO1, TUBB4B, C1QB, BRI3, BDH2, SRM, ACADVL, MYL12A, ATP6V1D, PRAF2, MRPS6, YWHAE, OTUD4, MSRB3, RNF139, PPP1R15A, TAF13, TFPI2, ACSL4, MXRA8, SERPINH1, NOTCH3, GPX3, WNT11, WDR43, CDK17, MYL12B, SRSF6, GEM, COL12A1, TLNRD1, CD58, PPP3CA, CCN5, SOCS3, ADIRF, POLR2G, PLAUR, BGN, SMG1, TAX1BP3, IDI1, S100A10, STX12, SLC25A33, INSIG1, TMT1A, SEC61G, LGALS3BP, COL16A1, ITGB5, CDC42EP2, ZNHIT1, GPCPD1, SSU72, SGK1, ANXA5, C5orf46, KLF6, HLA-DQB1, RGS3, LAMTOR1, PROCR, TES, ARPC5, CNN2, KLF4, ARL4C, CST2, SLC1A5, ANKRD10, WFDC1, SPSB1, PTMA, HNRNPA3, PGK1, SLC19A2, SRPX2, CRIP2, EFEMP1, PCNP, PCOLCE2, MZT2A, CFL1, ARF1, ADAMTS6, EMILIN2, KRT18, TUBA1C, CDKN1A, PTK7, TSLP, HCFC1R1, DUSP2, ARF4, KCNJ8, SAMHD1, PLN, PAMR1, ASB1, PHLDB1, CADM3, DDX5, OSR1, SCARA5, SMCO4, LDHA, CISD1, TNFRSF12A, LPP, CD34, SPARC, PTGS2, STMN2, HLA-DPA1, HSD17B6, IRF2BP2, FNDC4, ZFAND5, BTG2, TMEM123, IGF2, SDC4, SPTBN1, CAPG, TGFBR2, TNFRSF10B, FKBP11, TPM3, DUSP10, ADAM33, SOD2, NRP1, RBMX, MT-CO1, CELF2, MEDAG, LRRFIP1, CHD1, KPNA2, NIFK, PIM1, MRGPRF, NXT1, TMEM100, VIM, VASN, MT1M, DCUN1D3, HERC4, STEAP1, NR4A1, NGFR, PPP1R11, CTSH, DUSP1, GTPBP4, NAF1, SULF2, APCDD1, JPT1, SELENOW, FOSB, TNFAIP2, ID3, XPNPEP2, TMSB10, MAPKAPK2, AKR7A2, CFI, PMPCA, EGR3, WNT9A, TSC22D1, HMGB1, FAS, NOP58, COLEC11, CPVL, FST, WNT2, PTGES, SRSF2, S100A16, NEDD8, AHCYL1, FAM133B, TAGLN2, DCN, USP2, C16orf89, TXN, SLC43A2, PNRC1, AGO2, BDKRB1, CDC42EP1, C1QTNF3, PNRC2, C7, CSRNP1, RPL27, CHN1, TADA3, CIRBP, F3, LITAF, PDE1A, FOXP1, TUBA1B, IGLL5, YIPF5, TFG, COL10A1, HES1, RANBP2, UBE2E2, ERF, CCDC71L, NXF1, MFAP4, ZNF703, SLFN11, SOD3, MMP14, FRZB, NOP10, FAP, FILIP1, CCDC74A, MT2A, BOLA3, STOM, FLNC, MAN1C1, UGDH, TUBB, SERPINI1, RSRP1, EIF4A1, ACLY, DAB2, THY1, CSNK1A1, LRRC59, CCN1, ABCA9, TFPI, CEBPB, DHRS3, PHGDH, BIN1, NREP, PLEKHA4, HLA-B, C1S, IRF1, PTP4A3, CRABP2, ANTXR1, P4HB, EIF4EBP1, SPTSSA, IGFL2, BCL2A1, EIF3E, HSD3B7, ENTPD1, FOSL1, PALM, CCL2, ATF3, RPS27L, DCBLD1, TOP1, MT-ND5, SSC5D, PRNP, PDGFRA, HMGN3, GPNMB, ARID5B, GULP1, PPIA, LSAMP, PDLIM2, SFT2D1, KIAA1217, ITM2B, ABL2, RNF180, LRP1, GPC3, BDKRB2, HEXIM1, FXYD1, RBM3, APOC1, GCLM, MPZL1, CPQ, TNFSF13B, BRD2, CAP1, CSF1, TRA2A, CXCL8, TYMP, EIF5AL1, REL, ATXN7, PPRC1, ZFP36L2, TMEM88, TMEM258, BST2, SDCBP, SNCG, ELL2, UBE2E1, ZSWIM6, MARCKS, TMED2, HNRNPA0, UAP1, BAG3, GAPDH, BICC1, MT-ATP6, PRELP, RELB, RHOC, NR2F1, POLR1C, PID1, OSBPL8, EHD2, MFAP2, RAI14, SLC16A1, P4HA1, MMP7, CST1, F2R, PFN1, ESYT2, GABARAP, PGAM1, NDFIP2, HLA-DRA, MT1X, S100A11, LMCD1, LMO7, FCGRT, BZW2, BTG1, CPB1, PLOD1, UTP4, ANXA11, CKLF, ATP2B1, CXCL3, IGFBP3, CAVIN1, NCALD, DAP, MMP19, ZFP36, UROS, BRK1, ADAM17, DKK3, CBX6, TMEM176A, GSPT1, HOXB2, RSPO3, CYBA, WNT5A, P4HA2, COX7A1, LIMA1, ISG15, GJB2, FYN, SERF2, THAP2, ZC3HAV1, DSG2, PRXL2A, PDGFC, USP15, PPIF, PCOLCE, GPX4, VGLL4, SAT1, HSPA1A, PPP2CA, DYRK3, CASP3, MYL9, RABAC1, RDH10, SH3GLB1, OGN, TSHZ2, ADAMTS1, NDUFA11, NUCKS1, NDUFS5, PRELID1, EBF2, CENPW, PLA2G5, STRN3, TRIB1, OAF, GAS6, COL1A2, THBS3, TGFBR3, SRGAP1, CALU, IL1R1, ITGB1, TMEM158, ZNF385A, SMOC2, PLK3, HIPK3, GNPTAB, ODC1, STAT3, C6orf62, RAB31, HSPA5, PDPN, C1R, CTHRC1, ACKR3, CAVIN3, SNRPC, C17orf58, FOXS1, CHMP1B, CD70, FSTL3, CXCL12, RBMS3, HYCC1, SOCS2, RHOB, HNRNPUL1, AP2M1, SAMD4B, TNFAIP3, UBE2G2, EIF4A2, MCUB, IQGAP2, ATP1A1, PTCH1, NT5E, SSR3, NINJ2, TRMT10C, CCNL1, COPE, JMJD1C, LSM1, MMP11, LGALS1, KPNB1, PLIN3, TNNT3, THBS2, PHLDA3, GYPC, CAV1, CFB, RSL24D1, IER2, MYADM, NICOL1, IER3, HSPB6, B4GALT1, MT1E, SIRT1, LARP6, MAP3K7CL, MICOS10, CD44, EAF1, COXFA4, VSNL1, ADAMTS16, GSN, CRIP1, MDK, MT-ND4, MTRFR, H4C3, FHL5, MATN3, INAFM1, C1QTNF6, OMD, TUBB6, DBN1, LMO4, PDGFD, PCSK5, SVEP1, PPIB, GNL3, APOE, HLA-DQA1, LPAR6, PPIL4, NUTF2, CTSF, ZBTB20, CREB3L1, LAMP5, GSTP1, ARL6IP1, NTM, CRY1, CSRP2, COL1A1, RGS10, LST1, TSPAN8, MEGF6, RPS27A, CD14, HLA-C, ANPEP, RRAS2, IGFBP6, BIRC3, RNF149, CALM1, HSPG2, ACTN4, MYH11, AMD1, CDON, ANAPC11, MMP2, FLRT2, KLF2, CD52, OSMR, BNIP3L, FOSL2, WDR1, ADH1B, TUBB2A, EIF1AX, CREM, ZDHHC9, ZBED1, LDLR, RFX2, AKIRIN1, ADAMTSL4, HTRA1, IGFBP4, HSPB1, PHLDB2, AHI1, SUN1, ARL5B, DOK5, SPATA2L, FIBP, METRNL, TOB1, PNPLA8, ARF6, TNFRSF1A, TOR1AIP2, CYCS, RPL6, MARCKSL1, ALDH1B1, BANF1, PLAC9, MYLIP, YWHAB, DNAJB9, YWHAH, S100A9, HMGCR, LRRC17, PFDN2, FIS1, DDX27, DIRAS3, PSMC3, BAZ1A, SLIT3, EPHA3, SELENOP, GREM1, NOP53, NEGR1, ADAM15, TNFSF10, UGCG, MT-ND2, TBX3, COL4A1, CMTM3, A2M, ABLIM1, RTN4, DYNLRB1, HMGA1, PTGIS, CYP1B1, FBXO32, SLC7A5, CCDC102B, RBP1, PKIG, GSTT1, TMED9, CYGB, SPOCK1, SERPING1, SVIP, DPP4, SOX6, DIMT1, LAMB2, SDC1, GALNT1, NFIB, PDGFRB, RPL5, RCN3, ABI3BP, SCN7A, TNXB, CLU, TCEAL4, RUNX2, TIMP3, CPXM1, CPED1, STX4, MYLK, VCAN, PLAU, ARPC3, ACTA2, NAMPT, PGF, RIOK1, HSD11B1, COPZ1, MAPK1IP1L, HNRNPU, IGSF10, ARHGDIA, COL5A2, NIP7, DEPP1, NAA15, FTH1, MX2, EFNA5, SFRP1, AMOTL2, FABP5, GLUL, PTGS1, GPSM2, PHPT1, PAPPA, TPPP3, PDLIM4, PGM3, EMP1, PDLIM7, FAM20A, TMEM176B, DPT, TPI1, PRICKLE2, ANO1, GJA1, LRRC32, ELOB, CCL3, RALGDS, THBS1, CHI3L1, RPIA, VAMP2, FBLN2, PGAP1, EIF1B, COX5A, PLA2G2A, PTP4A1, MFAP5, C2, MYDGF, ZC3H12A, THBS4, LAMA2, NR4A3, ABCC9, MLF1, KTN1, ABHD14A, ETF1, EFEMP2, SLC25A44, H6PD, C19orf53, GADD45G, MMP23B, DHX15, KDM6B, ANXA2, SEC61B, CHD2, LSP1, FAM180A, CMIP, BZW1, CYBRD1, C1QTNF7, MORF4L1, VEGFD, TAGLN, RNF145, ADM, NBL1, NUP153, IFNGR1, ACTG2, KIAA0040, TRIO, C1orf56, PPP1R15B, TRABD, CXCL1, TGIF1, PLSCR1, SSR2, MXRA5, FAM114A1, CFD, ARPC2, CHCHD10, TRAF4, RAB32, TACC1, INHBA, COL6A1, POLR2J, NET1, ATP6V0D1, LOXL2, RGCC, CILP, MOXD1, FGL2, NDUFC2, MIDN, CKS1B, DCAF13, CUL3, CLIC1, SNX7, CTNNB1, HEY1, SASH1, SLC38A5, STK40, NPR1, EGFL6, C3, RAB21, BAX, PTGDS, IFITM1, TENT5A, SPECC1, SNAI1, METTL9, NFIL3, LAPTM4A, ZYX, PPTC7, SF1, MIF, IL6ST, SGCA, PSMC4, ZNF331, STMN1, NUP50, MGP, MEST, CAB39L, MGST1, YWHAZ, ITM2C, OLFML3, SPHK1, CTSC, RGS1, LOXL1, SAP18, MT-ND3, TYROBP, RNASE4, CDC42EP3, COL11A1, FAM13C, CUTA, UQCRB, SLC29A1, LEPR, COL4A2, NDRG1, AGT, STARD7, ALDOA, TSPYL1, RARRES2, RASD1, MAP3K8, PPDPF, EIF4G2, NFKB1, CLEC3B, TRIP10, RAP1B, FAM162B, SH3BGRL, SERPINE2, FBN1, PANX1, PLPP1, TFE3, CTSL, G3BP1, ALDH1A1, CALR, CCT2, OST4, ACTR2, HNRNPF, SH3BP5, FCN1, TPST2, ATOX1, DENND5A, PRDX6, MT-ND1, SDC2, C12orf57, TXNIP, CHPF, MAGED1, ATP13A3, SREBF1, FGF7, AGTR1, YWHAG, JUND, EIF3B, NUP58, COL5A1, PPIC, GFPT2, RPL28, HMOX1, ATP5MC2, RBM39, MT1A, COL6A2, ITGAV, PROS1, HLA-DPB1, VGLL3, GBP2, NR2F2, UGP2, ZBTB21, EGLN1, UQCRQ, PYCR1, RCAN1, COA8, KDELR1, MCL1, SELENOM, ITIH5, SLC2A3, ARC, PDCD4, CHRDL1, ELOVL5, ANXA6, LGMN, CD47, GMFG, YBX3, NGF, ARPC5L, CSNK1D, SELENBP1, HLA-DRB1, SEMA3C, CPE, ARL4D, EIF4A3, CD82, CDC42SE1, SELENOS, NOVA1, ENPEP, PLPP3, STEAP2, ATG101, RIN2, EHD1, SMIM14, ETV3, FSTL1, C12orf75, SPRY1, ISYNA1, SPART, APOD, PODN, SLC39A13, EIF1, FNIP2, RBBP6, S100A4, POMP, AKR1C3, TGM2, FLNA, SLC4A7, CD151, SYTL2, DDX3X, VEGFA, ISCU, CMTM7, CILP2, LTBP4, HAS1, ZFP36L1, HNRNPAB, CCN2, HSPB8, APP, DUSP6, OSTC, PCSK1N, IL32, FEM1C, MFSD2A, TGFB1I1, CD81, PMAIP1, PTGIR, CD83, RNF122, UACA, ALDH1A3, PI16, IL6, DIO2, CCN4, SAMD4A, SOD1, HMGB2, HEG1, TPD52L2, SRGN, EPSTI1, AHNAK, PDK4, TMEM45A, RPF2, WEE1, VKORC1, WT1, DAD1, SLC20A1, WTAP, PAK1IP1, FBLN1, TP53I3, MAP2K3, LYZ, VPS25, CD99, CD68, ICAM1, TCF4, S100A6, CXCL2, ARSI, AKAP12, SYF2, CCDC80, FOS, FOXO3, PARVA, CNN1, ERRFI1, FGF2, GUK1, FKBP10, GADD45B, MRC2, LTBP1, CAVIN2, CDKN2C, ADD3, PPA1, SH3BGRL3, MAFF, B2M, PRSS23, TSC22D2, IL6R, KLF16, S100A8, SELENOK, EIF4E2, TAF1D, EPB41L3, LENG8, SFPQ, AP2S1, ECM2, GPBAR1, PRRG3, COPS9, IL11RA, BAIAP2, RAMP2, EPDR1, NOP56, CBX1, CLIP1, SFRP2, NFIA, FOXF2, ACTN1, SIK1, FXYD5, H2AZ1, TNC, SRSF5, RHOA, ATP5F1E, HAS2, EIF5A, ZNF281, LAMTOR2, SLC25A6, NUCLEOLIN, RGS5, MRPL51, PIP5K1C, GUCY1A1, CBLB, RARRES1, PLTP, PLPP4, PRKAR1A, EPS8, NAP1L5, COTL1, CD9, SERTAD1, GSTM3, EFHD2, LMNA, KLHL21, RUNX1T1, TMEM204, METAP2, FAM3C, TOM1, CST3, SEMA4A, FMO2, FIBIN, NFKBIA, TPST1, IPO7, C1QTNF4, KPNA6, TMED5, RBMS1, PEBP1, SLC43A3, PIM3, HIF1A, GNPNAT1, CREB5, PERP, GABARAPL1, HSPA9, ATP6V0A1, TPM1, GRP, MT-CYB, RGS2, DLC1, SLC16A3, TGFBI, TMEM230, GLIS3, LRRC41, NFATC2, ATP2A2, SPTAN1, SPCS3, DCLK1, EIF3J, SRPX, TM4SF1, HLA-DMA, ADAMTS15, PKM, XBP1, ARLN, CFH, ELN, PAG1, EPHX1, RRP1, ADAM9, MYC, FBLIM1, MYH9, MBNL2, MYL6, TMEM9B, ITGA1, NAA50, SLC27A3, MIDEAS, CAPZB, PLXDC1, CEBPD, SEMA6A, IL33, RGS16, RPL27A, NHSL1, SPARCL1, KCNS3, GGT5, ARHGDIB, COL8A1, DAPK3, EGR1, GAS7, ARL6IP5, HOMER1, LTBP3, ANKRD35, EMP3, ANGPTL1, AHR, DSTN, SRRM2, ABL1, CLDN11, HNRNPH1, G0S2, AOPEP, RAN, IFI6, HMGN2, HLA-E, CDH6, MLLT11, GTF3C6, ANKH, VSIR, GPX7, CLCF1, UBC, DPYSL2, KLF9, GLUD1, PSME4, SGCE, CTSK, PER1, AOX1, TCN2, FXYD6, ZFC3H1, SLC39A14, DDX21, CD248, CMTM8, SPON2, AKR1C2, ENG, LHFPL2, SAR1A, MINDY2, AEBP1, ACTB, F10, LBH, HEYL, PPP1R14A, CRISPLD2, GDF15, SERPINF1, C11orf96, ISLR, CH25H, PPFIBP1, PDGFRL, CBLN4, ANGPT2, ITM2A, TRMT6, RPLP1, TIPARP, AKR1C1, JCHAIN, ECRG4, PPP1R1B, IGF1, PDE4D, AIF1, EIF4E, SOAT1, ASPN, SYNCRIP, LHFPL6, RPL26L1, CCL4, ACTR3, RALA, FERMT2, NDUFA12, ANGPTL4, PSAP, GALNT2, WSB1, CERCAM, HSPA1B, EDIL3, TPM4, NFATC1, CALM2, GSTA1, CTNNAL1, ZNF593, COL14A1, GNG11, SCPEP1, CALD1, CARD16, U2AF2, MFGE8, ILK, HSPA6, SUGCT, IFI27, PTX3, GPRC5A, APLP2, CXCR4, LAMC1, RERG, MT1G, C1orf122, B4GALT3, ADAMTSL3, H2AJ, CDH11, KCNMB1, THOC7, ABCA8, PDLIM5, PTTG1IP, TXNDC17, BMP1, VCAM1, CYB5D1, ATP1B3, ITPKC, TNFAIP6, TFPT, DDIT3, DYNLT1, POSTN, SERPINE1, ADAM12, CAPZA1, ADAMTS4, SLIT2, HAND2, CHD9, GOLIM4, KDELR2, PTPRS, KIF1B, PCDH7, FKBP1A, MAT2A, EEF1D, SMARCB1, RPL22L1, SULF1, SRRT, CDV3, LAYN, SCARA3, CSRP1, TUBA4A, FN1, GNAI1, ADAMTS5, RTRAF, PABPC4, MORC4, GPX8, CD276, S100A13, MT-CO2, ENO1, CD302, COX7A2L, UBB, CD74, YIF1A, NFE2L2, VASP, ADAMTSL2, DPYSL3, ITGA5, RNF181, MYO6, PTMS, RBP4, EGFR, FHL1, PHLDA1, COLEC12, PENK, DNAJA1, EBF1, TOB2, IGFBP7, SOX4, PRRX1, HEXA, ENAH, NTRK2, BOC, NDRG2, P3H4, TPM2, TIMP1, CD55, USP36, PALLD, TRAPPC1, ST3GAL5, CHST11, TUBB2B, MT-CO3, COX6A1, LRRN4CL, JUNB, NNMT, ANKRD28, APBB1IP, DLL1, CHL1, LIF, ASS1, CALB2, NR4A2, BYSL, RPAIN, SCT, STK17B, ACTG1, DUSP5, PLAGL1, PIGT, S1PR2, MAGED2, NAGK, TFRC, HBEGF, ADCY3, PNO1, TRA2B, TNFAIP8, SLC44A1, ANK2, NOLC1, DUSP14, COQ10B, NOP16
Column: 41467_2022_34081_MOESM6_ESM.xlsx-Gene_list_per_cluster-gene
Caption: CLU and ACTA2 were differentially expressed in distinct clusters (Supplementary Figure 1o–p, Supplementary Data **3**)  Supplementary Data 3

Genes (211): TCF4, MGP, APP, SYF2, CTSC, EIF3E, HLA-B, HOXB2, TBX3, GUCY1A1, NR2F2, PCSK1N, FOXS1, B2M, FOXF2, MYO6, ENG, MOXD1, GSTM3, PTP4A3, LPAR6, HEXIM1, RNF180, GNG11, RGS5, MT-ATP6, HMGN2, UBB, UQCRB, RAMP1, SOD3, RSL24D1, TMEM100, TMEM204, ISCU, HAND2, HMGB2, KIAA0040, SAP18, KCNJ8, BRD2, ITGA1, SCPEP1, TSC22D1, PDE1A, HNRNPA3, RPL6, VAMP2, SOD1, PEBP1, RBP1, CHCHD10, LITAF, PTGIR, SCN7A, LTBP1, PHLDA3, TXNIP, CD9, GMFG, PLXDC1, MT-CO2, APOD, EEF1D, MZT2A, TNFSF13B, GULP1, FBLIM1, MEF2C, TSHZ2, BGN, LAYN, MT-CO1, SLC25A6, PRELP, CDKN2C, AOPEP, PDGFRB, BST2, GGT5, RARRES1, TSLP, CH25H, HLA-C, HMGB1, F2R, CDH6, PKIG, SNAI1, NDRG2, HSPA1B, TGM2, ECRG4, EPHA3, HSPA1A, FMO2, IGFBP7, JUN, SERPING1, CALM1, MTRFR, C1QTNF7, LMO4, SOCS2, CIRBP, GDF15, ADIRF, HES1, LBH, SLC29A1, SGCA, PPP1R14A, FXYD6, RPAIN, DEPP1, CST2, GBP2, CST1, DKK3, ANO1, IFITM1, C12orf57, GOLIM4, LRRC32, INAFM1, H2AJ, GRP, RSRP1, PTMA, PGF, CPED1, NREP, MT-CYB, PAG1, HOPX, PID1, KCNS3, UACA, CRIP2, NUCKS1, COL4A2, MYLIP, PCNP, COX7A1, IQGAP2, HEYL, ASPN, SOX6, COL4A1, ISYNA1, DDIT3, PTCH1, RPS27A, FRZB, SERPINI1, SELENOW, EIF4A2, MT-ND2, CHD9, ANKRD35, CCDC102B, ADAMTSL2, ARHGDIB, TIMP1, KRT18, DLL1, FAM162B, ITM2C, GNAI1, ANKRD10, ZBTB20, PRXL2A, SPARCL1, H4C3, FOS, ANGPT2, CAVIN2, COLEC11, A2M, BTG1, MT-ND3, SVIP, EPS8, RERG, GPBAR1, FHL5, ITM2B, KCNMB1, HSPB1, CARD16, MT-ND4, IER2, CSRP2, LSAMP, RUNX1T1, ENTPD1, MT-ND5, NR2F1, AGT, MAP3K7CL, MT-CO3, NOP53, THBS4, RPL5, PRR16, NOTCH3, FAM13C, CYGB, NRP1, HSD11B1, CD302
Column: 41467_2022_34081_MOESM6_ESM.xlsx-Top_DE_genes_per_cluster-Cluster_0
Caption: CLU and ACTA2 were differentially expressed in distinct clusters (Supplementary Figure 1o–p, Supplementary Data **3**)  Supplementary Data 3

Paper: PMC9622893 (part 2 of 3)
